Source: Rummagene, which extracts columns of genes from supplementary tables. Genes are given as human symbols even where the study used another organism, and not in the table's order.

Genes (6): KLF12, FCRL3, KIAA1143, CXCR3, CRTAM, TMEM204
Column: pone.0045802.pdf-1-Gene

Paper: PMC3461021
